Paper: PMC3854656
Source: Rummagene, which extracts columns of genes from supplementary tables. Genes are given as human symbols even where the study used another organism, and not in the table's order.

Column: 1752-0509-7-S4-S3-S1.xlsx-Maximal_frequent_subgraph-gene_1
Caption: the human transcription regulatory network data set. On average, each of these networks contains 52**1**  Additional file 1Maximal frequent subgraph in human transcription regulatory networks. This file lists the interactions found in the maximal frequent subgraph in human transcription regulatory network data set  Click here for file
Genes (162): ATF1, ATF2, ATF4, ATF6, ATF7, BACH1, BACH2, BCL6, BDP1, BHLHE40, BPTF, BRCA1, BRF1, CBFB, CDC5L, CHURC1, CLOCK, CREM, CTF1, DBP, DDIT3, DEAF1, DLX1, DLX2, DLX3, E2F2, E2F3, E2F7, E2F8, E4F1, EBF1, ELF3, ELK1, ELK4, EP300, ERF, ESRRA, ETV4, ETV6, FOS, FOSB, FOSL2, FOXA3, FOXD1, FOXH1, FOXJ1, FOXJ3, FOXM1, FOXN2, FOXO3, FOXO4, GABPA, GABPB1, GLI1, GTF2A1, GTF2A2, GZF1, HBP1, HES1, HINFP, HMBOX1, HMGA1, HMX3, HOXB8, HSF1, HSF2, ING4, IRF1, IRF2, IRF7, IRF9, IRX5, JUN, JUNB, JUND, KLF12, MAF, MAFA, MAFB, MAFF, MAFK, MECP2, MTERF1, MTF1, MXD3, MXD4, MXI1, NF1, NFATC3, NFATC4, NFE2L2, NKX3-2, NR2C2, NR3C1, NR4A1, NR4A2, NR6A1, NRF1, OAZ1, PARP1, PBX2, PBX3, PITX3, PKNOX1, PPARD, PURA, RB1, RBPJ, REL, RELA, RELB, RFX1, RFX2, RFX3, RFX5, RFXANK, RFXAP, RXRB, SHOX2, SIRT6, SMAD2, SMAD3, SMAD4, SMAD5, SMAD6, SMAD7, SOX12, SOX4, SRF, STAT2, STAT3, STAT6, TBP, TCF12, TCF4, TCF7, TEF, TERF1, TFAP4, TFCP2, TFE3, TFEB, TGIF1, TOPORS, TP53, TP73, TRIM28, UBP1, USF1, USF2, XBP1, ZBTB14, ZBTB18, ZBTB33, ZBTB6, ZBTB7A, ZNF143, ZNF217, ZNF333, ZNF384, ZNF589, ZNF628

Column: 1752-0509-7-S4-S3-S1.xlsx-Maximal_frequent_subgraph-gene_2
Genes (316): AHR, ALX4, AR, ARID5B, ARNT, ASCL1, ATF1, ATF2, ATF3, ATF4, ATF5, ATF6, ATF7, ATOH1, BACH1, BACH2, BCL6, BHLHE40, BHLHE41, CDX1, CDX2, CEBPA, CEBPD, CEBPZ, CNOT3, CREB1, CREB5, CREM, CRX, CTCF, CTF1, DDIT3, DEAF1, DMRT1, DMRT2, E2F1, E2F2, E2F3, E2F4, E2F6, E2F7, E2F8, E4F1, EBF1, EBF2, EBF3, EGR1, EGR2, EGR3, EGR4, EHF, ELF1, ELF2, ELF3, ELK1, ELK4, EP300, ERF, ERG, ESR1, ESRRA, ETS1, ETS2, ETV7, FLI1, FOS, FOSB, FOSL1, FOSL2, FOXC1, FOXJ2, FOXM1, FOXO3, FOXO4, FOXP1, GABPA, GABPB1, GBX2, GCM1, GCM2, GFI1, GLI1, GLI2, GLI3, GLIS1, GLIS3, GTF2A1, GTF2A2, GTF2I, HAND1, HAND2, HES1, HIC1, HIF1A, HNF4A, HNF4G, HOXA11, HOXA4, HOXA5, HOXA9, HOXB1, HOXB13, HOXB6, HOXB7, HOXB8, HOXC10, HOXC11, HOXC12, HOXC4, HOXC5, HOXC6, HOXC9, HOXD12, HOXD13, HSF1, HSF2, IKZF1, IRF1, IRF2, IRF3, IRF4, IRF5, IRF6, IRF7, IRF8, IRF9, JUN, JUNB, JUND, KLF11, KLF15, KLF4, LHX6, LHX8, MAD1L1, MAF, MAFB, MAFF, MAFG, MAFK, MAX, MAZ, MECP2, MEF2A, MEF2C, MEF2D, MEIS1, MITF, MSX2, MTF1, MXD3, MXD4, MXI1, MYB, MYC, MYCN, MYF5, MYF6, MYOD1, MYOG, MZF1, NANOG, NEUROD1, NF1, NFATC1, NFATC2, NFATC3, NFATC4, NFE2, NFE2L1, NFE2L2, NFE2L3, NFIB, NFIC, NFIX, NFKB1, NFKB2, NFYA, NFYB, NFYC, NHLH1, NKX2-1, NR0B1, NR1H2, NR1H3, NR1H4, NR1I2, NR1I3, NR2C2, NR2F1, NR2F2, NR2F6, NR3C1, NR4A1, NR6A1, NRF1, OAZ1, OTX1, OTX2, PATZ1, PAX2, PAX3, PAX4, PAX5, PAX6, PBX1, PBX2, PBX3, PDX1, PGR, PKNOX1, POU1F1, POU2AF1, POU2F1, POU2F2, POU2F3, POU3F1, POU3F2, POU3F3, POU4F1, POU5F1, POU5F1B, PPARA, PPARG, PRDM1, PURA, RARA, RARB, RARG, RBPJ, REL, RELA, RELB, REST, RFX1, RFX2, RFX3, RFX4, RFX5, RFXANK, RFXAP, RORA, RREB1, RXRA, RXRB, RXRG, SIX4, SMAD1, SMAD2, SMAD3, SMAD4, SMAD5, SMAD6, SMAD7, SMAD9, SP1, SP2, SP3, SP4, SPI1, SPIB, SPZ1, SREBF1, SREBF2, SRF, STAT1, STAT2, STAT3, STAT4, STAT5A, STAT5B, STAT6, TAL1, TAL2, TBP, TCF12, TCF3, TCF4, TERF1, TFAP2A, TFAP2B, TFAP2C, TFAP4, TFCP2, TFCP2L1, TFDP1, TFDP2, TFE3, TFEB, TFF3, THRA, THRB, TLX2, TP53, TP63, TP73, TRIM28, USF1, USF2, VDR, WT1, XBP1, YY1, ZBTB14, ZBTB7A, ZBTB7B, ZEB1, ZFP42, ZFX, ZIC3, ZNF143, ZNF148, ZNF219, ZNF263, ZNF350, ZNF589
